Paper: PMC5862881
Source: Rummagene, which extracts columns of genes from supplementary tables. Genes are given as human symbols even where the study used another organism, and not in the table's order.

Column: 41467_2018_3573_MOESM6_ESM.xlsx-Sheet1-Supplementary_Data_3_Genes_regulated_by_differentially_expressed_miRNAs_according_to_mRNA_expression
Caption: expression, respectively, targeted by and negatively correlating with at least one regulating miRNA (Fig. **3**)  Supplementary Data 3(XLSX 138 kb)
Genes (474): CTSB, NEBL, AIMP1, GOLM1, CACYBP, EXD2, STMN1, CARHSP1, RRS1, RELCH, HDGFL3, DENND6A, STRBP, PKP1, COL3A1, TNC, TACSTD2, CD151, FAM114A2, PBLD, WDHD1, ATP6V1C1, CLINT1, DAG1, ALAD, UAP1L1, RAP1A, ATXN3, SERPINA5, COL1A2, SPTBN1, TSPAN1, PPOX, PLIN3, PTPA, SLC12A2, STK39, GLIPR2, MYLK, MAP1LC3B, NDUFA10, SCARB2, TGFB1I1, PRKCA, MPDU1, DBI, HNRNPAB, CAVIN1, EML4, H1-0, TOP3A, CD9, SFRP1, MAP2K1, PGM5, SLC25A20, STEAP4, GALM, CRYM, KLC1, GM2A, RALA, COG3, MCM7, FAM107B, BPNT2, FNTA, TPR, SNTB2, OGT, MAN2B2, CFL2, DKC1, ENDOD1, CMBL, TNS1, MAT2A, DSP, CNOT9, ARHGDIA, PYGB, RAB5B, TRIM25, STAT5A, NCAPG, BCKDK, ARHGAP1, SLMAP, LRG1, PCYOX1, FTO, LPP, NFIC, WFS1, PTGIS, TPM1, PEBP4, PNPLA6, GNPNAT1, ILF3, ABAT, CANT1, NPTN, PLEKHO2, HSPB6, ICAM1, GINS4, NAA15, IGF2R, P4HB, SLC25A32, TMA16, DCUN1D5, ARL6IP5, ANXA11, LUC7L3, DFFA, CCAR1, SCCPDH, GNAO1, NFIX, CAB39, STARD10, VCL, UGGT1, MPO, HNRNPH1, HDAC2, RAP2B, TBXAS1, MRPS14, MFN2, TES, BCAT2, BAIAP2, AIDA, SMC2, ARRB1, SRSF1, LSAMP, TM9SF4, PARVA, SPAG7, DNAJC7, TMEM35A, C11orf68, RAB23, LMNA, SOD3, UPF1, LCP1, TLN1, PML, PTPRF, RDH11, AK1, SPARC, MTDH, TNPO3, TOP2A, LPCAT1, SEC14L2, PDIA3, PSMD1, BCAM, FLOT2, COX20, FANCD2, OAS3, THOC2, MRPL13, RPTOR, SCAMP1, AP2A2, LMOD1, PSMB7, CPD, L2HGDH, ITGA3, SFXN2, PXN, SYNPO, NARS1, TMEM41B, MTA1, PNN, RSU1, VIRMA, NAT10, TUBA4A, TTLL12, MRI1, SLC44A4, NIBAN1, SLC4A1, FBLN1, RPL22, VKORC1L1, DPYSL3, PFKP, CANX, SURF4, DDX46, GLYR1, MBNL1, USP15, NCLN, YIPF6, OXSR1, CELF1, COBLL1, MTHFD1L, GNE, ATP1B2, NEK7, ARFGAP2, BCL2L1, AKAP8, USP9X, PRELP, TPP2, HNMT, GOLM2, GSK3B, BRI3BP, ORM1, RUSF1, OSBP, CRISPLD2, CORO1B, CBR1, FBLIM1, PLS3, RPL28, PAK4, PON2, PSMA6, ANPEP, EIF1AX, PRSS8, MYO6, MYH9, FERMT2, SUPT6H, ARG2, ADGRA2, CDC50A, DYNLT3, AK4, GLG1, CPOX, LIMA1, CLN5, APP, VCAN, FMOD, CTTN, TMEM65, CALD1, LRRC59, PRPF40A, JPT1, SH2D4A, XPNPEP3, TOM1L2, SCP2, MSRB3, CCT5, SNX1, HLA-A, NAP1L1, ATP2B4, ATP2B1, AGL, LMNB1, MAOA, HMGB3, ELOC, HMGB2, CLIC4, PRUNE2, TRA2B, PPP2R5E, RBM17, SNRPD1, TSPAN9, CCT6A, GOLPH3L, NUCB1, FYCO1, TMPO, STOM, ZWILCH, NHERF2, GAA, LAMP2, FAR1, AR, SOAT1, NDUFB9, CBX3, NT5DC3, ORMDL3, GRB2, MAPT, MECP2, MYEF2, VAMP7, NLN, PPP1R12B, SET, RBM39, SLC4A4, ORM2, RNMT, ATP2A3, MME, EIF2S2, SYNPO2, MAP7D1, ADD3, MYADM, UQCRB, POFUT1, MNT, GAPVD1, NPEPPS, COMT, TUBGCP2, UFL1, SMOC1, CD59, CACNA2D1, ACSL3, CTSC, DSG2, SNRPF, CAP2, ARID1A, DDX39B, SORBS1, TMPRSS2, KRT17, ALDH1A2, PDHA1, XPOT, TBC1D1, SMC4, CUL2, PPP1CB, VASP, ACP3, PSIP1, IPO9, ATP2A2, SYNM, VDAC3, ABI3BP, CD99L2, HEXA, GOLIM4, NUCLEOLIN, RAB27B, WAC, ZC3HAV1, G3BP1, AGA, MAP2K4, BAZ2A, COMMD9, HNRNPA0, COL5A2, TIA1, MYH11, FXR1, SLC35E1, SAR1B, DDI2, EPN2, UFM1, SCRN3, DUSP3, BCAS1, NAXD, LRRFIP1, HMGB1, SNRPE, ADAM10, CAMK2G, H6PD, MCM4, EIF5, GPD1L, MRPL15, ENPP6, PDLIM4, RPS20, LRPPRC, SPAG9, ALOX15B, UACA, FNBP1, RCC1, PPL, UBR5, SGSH, NCAPH, KIAA1210, SLC35F6, ITGA5, SMARCD2, LDB3, CDC42EP4, SERPINB9, KNG1, AGO1, PTGFRN, SEC24C, XPO1, CNN1, CCDC50, TTC38, GNG7, PYCR3, ENY2, RANBP3, KRT2, SUN2, ADD1, SSBP1, HSPD1, PEX19, NOC2L, LAMC1, YWHAZ, ACADSB, CHORDC1, PLPP3, ZNF185, USP10, PBK, GRB10, BAG5, ARFIP2, ASCC3, KANK2, GALNT3, RBX1, NDRG2, PRKACB, CYB5B, CHERP, KIAA0319L, SCAMP2, ATXN7L3B, IDH3A, AP3S2, RAB1B, HNRNPA1, ACO2, SIAE, GTPBP10, NDE1, HAAO, B4GALT5, TMEM209, MAL2, PIP4K2C, SFXN1, REEP6, RAB3GAP2, GNG12, EPHX2, FXYD3

Column: 41467_2018_3573_MOESM7_ESM.xlsx-Sheet1-Supplementary_Data_4_Genes_regulated_by_differentially_expressed_miRNAs_according_to_protein_expression
Caption: had the potential to target 16% of the genes in the study. There were **4**  Supplementary Data 4(XLSX 140 kb)
Genes (481): VASP, AZGP1, VIM, C9, NANS, IFITM1, CPSF6, MYL12A, ATP6V1B2, SCARB2, ATP1B1, PSME3, PDCD6IP, HNRNPUL2, ETF1, ARHGAP1, BRIX1, CSDE1, SRSF7, EIF4E, SURF4, BZW1, TXNL1, RAB7A, CNPY2, ATL3, CPD, ATP2B4, MRPL12, CLUH, DCP1A, MMAB, RAD23B, MTPN, RDH11, VCAN, U2SURP, PARVA, TSLIG3B, SCRN1, DHX9, PRKAR1A, BCAP31, DNM2, FBLN5, COX6B1, HSPB6, PPP1CB, CDC42, ZNF185, DUSP3, GGT1, TBXAS1, IMPA1, PPP6R3, VDAC2, NHLRC2, PSMB10, COPA, STIP1, STAG2, PNN, CFL2, VTA1, SEPTIN9, CFHR1, FNBP1, MACROH2A1, ME1, ATP5F1A, ALAD, PSMB2, CPNE3, VDAC1, ALYREF, TPD52, COL1A2, ALCAM, PYCR3, SLC44A2, STARD10, ALDH5A1, HADHA, TMED2, MIX23, SH2D4A, DYNLL2, CLU, TM9SF2, SGTA, NIPSNAP3A, ACTN1, ANP32B, CYP20A1, KHSRP, NDUFA10, PAICS, GSTM3, GSTM2, SSBP1, CNPY4, MARCKS, HID1, TPD52L2, GNA11, EIF5A, TLN2, TMEM43, RELCH, PPIF, SRI, RNH1, ATP1A1, MAP4, MTDH, CSRP2, COL3A1, RPP30, SEC14L2, GNS, SNRPE, FTL, PDLIM5, MAT2A, KCMF1, SEC24C, DDX19A, PURA, PACSIN2, CTSB, UCHL3, KCTD12, ENTPD1, TES, CD109, MPST, GLRX, TIMM9, PFDN6, HDLBP, PKP1, MAPRE1, CRYM, LANCL1, AK2, EML4, SPCS2, PDXK, NDRG1, MRPL38, TMPO, COXFA4, SHFL, PREP, PAFAH1B2, DYNC1LI2, RAB14, SORD, HSPA1B, PGAM1, HYOU1, SAR1A, AKAP12, HNRNPU, TAGLN, ERO1A, MT2A, PTBP1, EIF4H, VAPB, LACTB2, PSMC4, ATP5MF, THOP1, COMT, NIBAN1, PSMD10, GOLIM4, LASP1, TOMM22, CLTC, PRKAR2A, RSU1, PPP1R12A, PSME3IP1, TRA2B, FKBP11, PDXDC1, SERPINA1, COMTD1, SMAD3, TOMM20, LRRC59, PLS1, TXNDC5, RPL31, SRSF3, OLFML1, BDH1, SUGT1, ARID2, UBFD1, CREB1, SRSF2, PPP1R7, SPARC, PALLD, RAB2A, THY1, RAB11B, OPA1, HSPA8, HLA-DRB1, CCDC124, PDCD4, TMEM167A, ACP3, HBB, DERL1, VKORC1L1, DDX17, TTC38, MDP1, SORBS1, ACO2, ESYT1, EIF2S1, TLN1, AP1B1, RCC2, DUT, ALDH6A1, BID, HNRNPA3, NPM1, LMOD1, ZNF512, OTUB1, SEPHS1, PRKCSH, GSK3B, SACM1L, RAB27A, CALU, ANXA6, PTMS, NCAM1, CACYBP, TPM1, GNAO1, AP1G1, CNBP, CYFIP1, FKBP4, TFAM, OGN, ADAR, COX20, PYGB, NACA, NCLN, FOXA1, FUBP3, ROCK2, ITPA, RAB8B, TOM1L2, CCT5, PDS5B, LPP, RPL27A, PRKACA, DBI, MXRA7, NUMA1, CMPK1, CORO1C, IQGAP2, TAGLN2, CD82, IMMT, SUCLG2, TGFB1I1, PFKP, TARDBP, STMN1, PSMF1, WDR1, PLAA, OLA1, XPO1, LAMTOR1, ABCD1, MATR3, DNM1L, MRE11, LMNB1, PGM5, COX5A, LYRM7, CTNNA1, HBD, THUMPD1, NUDT21, EPB41, PPIL1, MPI, PUDP, SHC1, RPRD2, SAFB, GAK, CCT6A, TMEM65, ATP6V1C1, STAU1, BST2, COPG1, ATP2A2, TNS1, AP3S2, B4GALT5, ARL1, UBA6, GDAP1, GDI2, ARF6, SNRPF, PPP2R5D, OXSR1, TLE3, SMN1, VCL, MRPL11, CORO1B, SNU13, CSRP1, TCEA1, PPP3CA, FUCA2, FUS, UFL1, UBE2O, TOMM40, RPS3, ANXA11, PLG, EHD1, BCL2L13, YWHAB, SEC24A, PSMD13, CD59, CTNNB1, NUCKS1, TMEM35A, SCLY, SEC23IP, MACROD1, XRCC5, MIA3, PRNP, CLIC4, HMGN2, STXBP3, EHD2, ZNF207, COL1A1, CBR1, CANX, ALDH1A2, MYLK, XPNPEP3, DPP4, PGRMC2, EHHADH, LDB3, SNX1, CHERP, SRSF11, PSMB8, FLNB, ACTB, ERMP1, SYNCRIP, MAN2B2, KPNA6, TWF1, CASK, CAPRIN1, NOP2, MSH2, GLG1, FUBP1, DSTN, ADH5, BCLAF1, NPC1, MDH2, CNN1, KLK11, PLS3, MYCBP, TMBIM6, CNP, YBX1, PPP1R12B, GPD1L, TFRC, GNE, TMSB4X, TRIM25, NELFB, H1-10, AGL, GSTA2, HNMT, SNRPD3, AK4, ICAM1, UBE2K, SF3B2, FABP3, GMFB, SRSF1, PGM3, IARS1, L2HGDH, CLNS1A, GALNT7, PTMA, SNTB2, KPNB1, ERH, SH3BGRL3, DNAJC5, CTTN, FUNDC2, LRPPRC, MSN, TTLL12, PDLIM1, SERBP1, CD276, ALDH1A3, CHCHD3, STK39, ACSL3, ANXA4, PRAF2, TPPP, CAB39L, SNX2, RPE, CTNND1, RPL23A, ENDOD1, NLN, DLST, RBMX, NXN, FKBP10, SAR1B, CRK, CKB, DKC1, MARCKSL1, RCN3, FERMT2, COG2, BCAS1, SYNPO2, HMGB2, IQGAP1, DPYSL3, LAMP2, SUB1, EMILIN1, TBL1XR1, PCBP2, ADH1B

Column: 41467_2018_3573_MOESM5_ESM.xlsx-Sheet1-Unnamed_1
Caption: of 10 BPH, 17 untreated PC (Supplementary Table 1), and 11 CRPC (Supplementary Table **2**)  Supplementary Data 2(XLSX 98 kb)
Genes (1820): MSI2, RAB2A, TTYH3, MYLK, FDX1, MTX2, ARID2, HUWE1, HADHB, SRP14, NPC1, LDB3, PRRC1, MSMB, MIEN1, POSTN, CYB5B, CSDE1, NEXN, NUTF2, EIF3I, HMOX2, STK24, TPPP, LAMA4, NASP, F13A1, CHAF1A, DAD1, STX8, SMNDC1, VASP, CLPP, EMC10, ESYT1, NUDT21, CCN6, SBDS, GIPC1, CALR, MECP2, SRRM2, LIMA1, FAM3D, OGT, THEM6, ACOT9, PRPF19, CRYL1, API5, DR1, CPNE1, COPS7A, MYG1, C1QBP, ASPH, PPP1R12B, VCAN, NUDC, LXN, RPTOR, PREP, SRSF5, LHPP, LIMS1, UQCRH, DECR1, MTA2, CUL4B, PMS2, GCN1, COQ9, STAT3, NUP88, ACOX1, NPLOC4, TRMT1L, PAIP2, NUMA1, PDCD6, MYH10, SFRP4, MFGE8, CCAR2, GMFB, GNAQ, IFI30, WDR11, GCSH, ISOC2, CDV3, PSMG1, ALCAM, PSMD4, CLIP1, ANXA11, OSTF1, STK3, LCN2, STOM, UFD1, ERMP1, MMS19, NELFB, SRSF1, BPHL, SSBP1, EPPK1, SNX6, ARL8B, GSTZ1, TSTD1, SYPL1, LASP1, LSM7, PPOX, BASP1, TKFC, SRSF2, TMOD3, RBMX, RBX1, RRAGC, HMGB3, FMOD, GGCT, A1BG, PRG4, ATXN10, PTBP1, EIF3A, JAGN1, COPE, LSR, PYGL, MYADM, TPM1, VTI1A, SCRN2, FIS1, LDHD, RHOT1, PSMD6, HEBP2, GIGYF2, OPA1, RGS11, DNPH1, SDHB, PRDX2, ADH5, PI16, ASNS, UMPS, MFN2, STX5, KANK2, ISOC1, FLOT2, CAPG, PSMD5, MYOF, FBLN5, BCCIP, CBS, APOD, EIF3D, ADH1B, COPS8, ABI3BP, TANC1, DLD, BTAF1, CKAP5, MRPL58, RBM14, BDH2, MDC1, PPIB, ANXA6, STAM, RETN, WAC, PDCD5, KRT8, TXNRD1, RRAS2, UQCRC2, TPMT, GSX1, SEC63, RAC2, RALA, SUPT5H, NUP85, GBF1, NEGR1, FBN1, GMPR2, RCC2, PPID, DNAJC19, MYDGF, EMD, ANK3, GLOD4, PNPO, HNRNPF, EEF1B2, TPT1, PTGIS, ACTA1, SNX4, SF3B3, HLA-DPA1, DDOST, APOA4, RIDA, CELF1, TNS3, TKT, CPT2, CRYAB, IPO9, RRP12, XPO1, COMT, PABPC1, REEP5, MGP, TPRKB, SKIC8, CNPY3, PDCD11, TIMM44, MATR3, DHX30, LYAR, RNPS1, LDHB, XPOT, CAP2, PRTN3, EIF3F, AP1S1, XPO7, TPP2, PI15, CEBPZ, SUN2, RAB18, SPC25, GNAI1, OXLD1, ABCE1, MYL9, NUCB1, PROS1, TWF2, ILK, KNSTRN, CNN2, CD276, DEK, COPS4, CAPZB, SPCS3, MTCH2, ACTN1, TOMM40, HSPB1, ABCF3, NPM3, PKP3, G3BP1, FUBP3, APOC2, SFXN2, FNBP1, PPT1, SPCS1, MYEF2, CAVIN2, AMBP, PRPS2, LTBP2, SFXN3, PDIA4, KLK11, ELAVL1, RAB5B, BCAS1, NONO, PCP4, RAP1B, CYB5A, PARP1, CD63, CSRP1, CANT1, AP1B1, RWDD1, KPNB1, DHX16, PNPT1, ARL6IP5, FBLN1, RALY, RBM47, PSMF1, SDC1, TMX2, COA7, HDHD5, NTPCR, VPS35, ACTB, ABCD3, NOP56, UQCRQ, ORC3, RRAGA, NIT2, UBE2K, TTC38, UBFD1, ANXA7, ACOT2, PLTP, VAMP8, BRD3, PML, GSTM2, LGMN, CPSF6, TMA16, SIAE, TOM1, ARL1, VPS25, DDX6, FUBP1, RBM8A, EPN2, COX5A, NENF, RTF2, PFDN4, AAGAB, RBM42, PUF60, CD47, SLC44A1, PDIA6, BAZ2A, P4HB, NPM1, GOSR2, HSDL2, C12orf57, RBM10, EMC3, IGFBP2, CD59, CDK5, STRBP, CNPY4, CMA1, CHMP7, RO60, ERAP1, SSH3, GDAP1, ATP5PO, CMC2, AP3S2, PRDX5, ACSM3, LARP1, GHDC, CDK9, LSAMP, NUP93, CNN1, APLP2, GPNMB, GNS, LAMA5, MAP1B, SRSF4, FLNB, TIMM13, OAS2, PANK4, BPI, ADD1, APOL1, LIN7C, STUB1, S100P, STX16, HACL1, MTARC1, CRIP2, ALDOC, TOR1A, CAND1, TPR, SRSF9, SFPQ, EIF3L, CASP7, TYRP1, IDH3G, EIF3B, STAT1, BRAT1, DBNL, TOMM20, GSK3B, KIF5C, HSF1, EPDR1, MX1, SDC4, G6PD, PSME1, GGT1, CDC5L, HEXA, RAP1GDS1, HINT1, CFB, EEA1, MPZL1, PTMA, SAE1, RAB10, IPO5, COPA, HK1, FHL1, ZNG1B, SLC44A4, SRP68, ABCF1, CPNE3, SMOC1, AHSG, RFC3, OLA1, EPCAM, LSM5, UBA1, CAMP, PPP1CB, NDRG1, FABP5, CD177, UBE2O, EEF1D, CRYM, SRC, CD44, VPS45, MZB1, ASCC3, THRB, SF3B4, GAK, ROMO1, RBM39, HOOK1, RHOG, THOP1, HGS, EIF3M, SUMF2, KIFBP, PDIA3, FAM3C, PSMD8, PPP4C, CD82, DFFA, ALDH2, ZYX, ABCB6, HDDC2, NUFIP2, SPAG9, XRN2, PNKP, DERL1, EEF1A1, GRHL2, SCRN1, IGBP1, SYTL1, PCCA, ENPP4, RAD21, MYH9, SGCD, IGFBP5, STX4, FXR1, ACADS, ILF3, FBXO22, MCCC1, FADS2, SNW1, KIF5B, NUCKS1, MYO6, RHOA, CDC73, RRBP1, TOP2B, MTX1, ACBD3, NCBP1, RBM3, NAA50, ARRB1, DHX40, WASF2, HNRNPL, BZW2, ISYNA1, LAD1, GINS4, MACF1, GMPR, PTPA, HCFC1, RBBP4, UPP1, U2AF2, CHP1, PLRG1, RPE, RRP1, PYGB, ICAM1, CRKL, H2AZ2, ARPC2, AGFG1, EEF2, PLAT, PIMREG, RAB21, ZPR1, DHCR7, PPIL3, FMR1, TMTC3, SACM1L, GAA, BCAM, FLOT1, HNRNPM, SRPRA, IDH3A, RAB3B, MPI, PRPS1, MTA1, AGPS, HIP1R, PCBP2, SAMM50, MYO1D, XTBD1, SERPINF2, GGH, TMED9, EHD3, SREK1, PGAM1, DHX8, HSPA9, STMN1, RMDN3, PMM2, CREB1, RBBP7, EFNB1, BOLA2, PEX19, VAMP3, PPP1R3A, NEBL, SRRT, FYCO1, SCP2, NCKAP1, HGD, AAR2, ECI1, WDR43, CD99, RTCA, TNPO2, DDX21, DPP3, SFXN1, PSIP1, MGST3, CYP21A2, PSMD9, ATP5MG, MANBA, SLMAP, RBBP5, APOC1, DDAH1, TPM4, PLEC, IFT27, JCHAIN, YAP1, RHEB, SF3A2, CBX5, BEX3, FXYD3, PHGDH, BIN1, CAV1, ACOT7, MCM3, EXOC4, GPD1L, PSMD1, WDR82, MAL2, UBR4, AP1M2, NPTN, RAB5C, ACY1, TLN1, SPAG7, RPL14, HBG1, C1orf116, RAP2B, SYNC, DCN, PAXX, ALDH5A1, NXN, SNRPA, RSU1, SF3B1, NLRP2, SCYL2, DDX1, MYH11, ANXA3, CLPX, ERCC1, PGM3, PARVA, SLC26A3, TNPO3, IDE, RAB35, TMCO1, GPX4, PYM1, STX7, SRRM1, DCTN3, RAB6A, HINT2, COX5B, PON2, MESD, HSPB6, RBM12, PDXK, DHRS2, UQCRB, CD151, THOC3, SAFB, PYCR2, DOCK7, TSR1, NUDT9, CBX3, CIAO1, GSTK1, CD34, GGA1, EWSR1, CCAR1, RTCB, RRM1, ARFGEF1, C6orf58, TELO2, PPP2R1A, SCO2, RAB2B, C1S, ACSL3, PPM1H, SUMO2, TRA2B, GFPT1, SRP54, EHD4, EIF3G, GALT, ECH1, UCHL3, ARL3, SF3B6, NELFA, DHFR, CPSF2, MIF, SNRPD2, GRHPR, COQ3, ALG1, NUP54, ACSL5, CRIP1, BST2, ACTG1, OAS3, TMED2, FNTA, CMC1, CD109, CTBP1, STIP1, ZFR, SETD3, LAMB2, CIB1, RPN1, PABPN1, RPF2, ROCK2, STK26, AGO1, EFEMP1, TPM3, WDR3, VDAC3, RAB14, AEBP1, BROX, RDH11, C4BPA, SAA1, PFDN1, THOC2, ADPGK, PPIF, PNMA5, DUT, CD81, CSK, OSTC, CTCF, ARF5, BABAM2, COTL1, GMDS, LAMP2, SUMO1, HM13, ITIH2, KIFAP3, TUFM, PIN1, LDHAL6B, SCRIB, NUP58, VAPA, MCEE, IKBKB, NID2, HBB, PCNA, VPS28, NOMO2, PLCB4, PLOD1, ZFP91, BZW1, GOLM1, CPT1C, NOL6, ITIH1, PTGDS, DNM1L, SRPRB, TFAM, ANXA4, GPX1, SPRY4, PON1, UBA3, SRR, UBR5, PLIN4, C1QB, GLYR1, MGST2, MRS2, MCM7, IAH1, KTN1, IPO4, ARF4, WDR5, POLDIP3, HPRT1, PGPEP1, TRIP12, PPM1G, MAP2, AGK, MARK2, SF3B5, SP1, BRCC3, HOOK3, EIF3J, PPIL1, SIN3A, ARPC5, RAN, NOL3, SND1, PGK1, SKP1, GPC6, PRDX1, RNASE3, SORBS3, CHD3, GMEB2, SRSF6, UBXN1, ACTN4, DPP7, RGN, PIGS, ASCC2, LAMB1, HDGF, VAMP7, SF3A3, ADRM1, TMX4, PHB2, PALLD, OXSR1, PLPP3, CTBP2, NPNT, LMAN1, PKP4, MTAP, UBE2N, DMAC2L, ATP5ME, SDHA, PSME2, KIF2A, NDC80, RCN2, UFL1, SURF1, YKT6, COG4, CNN3, MECR, MGST1, MGMT, GTF2I, MBD3, MYL6, ATP6V0C, BAG2, CNIH4, LIMS2, APOB, PEF1, NVL, MAPT, PGS1, TMA7, KLK3, TRAP1, MCCC2, UFC1, ITPRID2, MNT, EBNA1BP2, LSM2, PCNP, DDI2, OGA, DDX27, NUP62, CUL1, H1-0, PBRM1, TGM4, HYPK, NDE1, CKAP4, GNA13, TECR, CISD3, TWF1, COG3, SART3, CASP6, AACS, PA2G4, PRMT1, LAMC1, WDHD1, LSG1, BDH1, MIPEP, ENY2, RFC1, WDR77, ITPA, TMED4, PFDN6, PPP6R3, ECPAS, HCLS1, ABCF2, P4HA1, GMPPA, ALDH18A1, TRIP6, GLRX5, ERAP2, PAGE4, UPF1, DRG1, SMTN, RAB13, ARPC3, GRB10, ASPG, CUTA, DDX5, POLR2A, B3GALT4, PGM2, NCALD, AP2A2, BST1, KCMF1, USO1, ACAA1, P3H1, YIPF5, HNRNPR, PPM1A, AADAT, NOP2, MANF, RBP2, UAP1, TRMT61A, CTSG, SPG21, BCAP31, GNB1, MNDA, RAB1B, DDAH2, ALDOA, ERVMER34-1, SYAP1, HNRNPC, OSGEP, NCLN, CISD2, NOLC1, DHX38, HDAC2, TMED3, RAC1, GSTM3, HMGB2, CCS, FOLH1, WNK1, SMC2, TOP3A, CDC37, TCEA3, RAB8B, UCHL1, GNE, CNOT9, MBNL1, TFF3, DDX3X, THY1, NSDHL, ACAD9, NSUN2, TBCA, SGTA, THBS4, SEPTIN9, DCUN1D1, ETFA, AAK1, DCTN4, ARF6, RBM27, AHCY, CSN2, TNPO1, EEFSEC, GYS1, PPP4R1, KLC1, MRC2, NOL9, CKS2, C1R, GRN, MCMBP, MPV17, LRP1, CHERP, NSA2, PMVK, DDX24, STAU1, NFYB, VBP1, HVCN1, CPSF7, NUBP2, TPD52, BCAT2, GDF15, PBK, FEN1, CDIPT, SCPEP1, FKBP5, HSD17B10, PHPT1, ECI2, TMED5, PPIA, RPP38, SERPINA3, NAMPT, DPM1, CLIC1, ARF1, ACE, LAMP1, WFDC2, GLMN, UBE3C, RAB34, SPTBN1, GOSR1, UBA5, PTPRF, FLNA, CHTOP, CD5L, DKC1, LMNB1, C1QC, SERPINA1, VMAC, DCUN1D5, CNDP2, BAG3, FXR2, REEP6, SAR1B, OVCA2, PSME3, BID, IGLL5, HADHA, TOMM22, DCTN1, ACTC1, TFB2M, GALE, CKS1B, CTSA, AIDA, RAB4A, MIA3, SNRPD1, UQCR10, HNRNPD, AP1G1, RAB17, LBP, CETN2, ADAR, LMOD1, FOXA1, CLIC4, APOA1, CNTN1, NFIX, SLC44A2, HMGN2, VPS29, PRELP, PEBP4, TFG, ATG7, HAT1, COPB2, MOB4, SEC62, TIA1, LDHA, ASPN, PAFAH1B1, CNOT1, CPT1A, SMC3, SIL1, CD14, HMGCL, FAHD1, PDS5A, NFU1, PSMD2, HMGN1, NIT1, LETM1, WDR1, RTN3, GNPNAT1, SRP72, WDR18, TOP2A, ERP44, DPY30, BUD31, PPCS, LMAN2, NQO2, PRAF2, MAGOHB, GNAI3, PGAM5, MAT2B, MYCBP, ORM1, HNMT, PIGU, DNPEP, APOC3, MTPN, DTD1, CBR3, ACAD8, BAZ1A, ILKAP, MAVS, DOCK1, PPM1B, PBDC1, RBM17, DDB1, COQ8A, IVD, PTCD3, PTH, GSTO1, SNX5, TRMT11, PRDX3, RGS10, LRBA, PPIH, LSM12, PAWR, KHSRP, NOP58, SLC30A7, TMBIM1, RAB3A, DNMT1, CALD1, ENAH, CUL4A, DHX36, PTGES2, MMAA, TAPBP, NQO1, RCN1, STRN3, PRKRA, CARF, COG8, MLH1, SVIL, GFM1, FKBP2, BANF1, SMC4, PAK2, TFCP2, ANXA1, MAP1S, UGDH, LTBP4, IGF2R, UBXN6, NEDD8, EMC7, GRWD1, SURF4, UBTF, GNA11, QDPR, DCP1A, HACD3, ABCD1, SLC25A32, SCRN3, IL3RA, PELP1, APEX1, NOC4L, COPS6, FN3K, MFAP2, OPLAH, BAG6, NUP35, CSN3, STRAP, PHB1, SCN2A, MXRA7, TSN, CD9, SEPTIN6, POLR2I, NEK7, GNAO1, TERF2, SAR1A, ACACA, NSUN5, ATXN3, FUS, GNAI2, MCFD2, NINJ1, VPS52, TXNL1, DHX15, THOC1, DOLK, LAGE3, CDC42, NAGK, UFM1, MPC2, RFC2, PSMD3, SYK, GDPD1, COA6, PHF5A, ATRN, ACYP1, MMAB, MCM4, HSPB7, TIGAR, COG2, COPS5, GSTP1, DHRS7, VSIR, CMBL, YIPF6, DDX54, FTO, ERO1A, DDX17, CAB39, SSRP1, SYNPO, ATXN2, MCM5, BPNT1, MT-ATP6, TRIM28, ACSL1, YIF1B, COPZ1, PARK7, NCAM1, MT-CYB, FLII, TBXAS1, EMC1, PCCB, G3BP2, SELENOH, COPS7B, HID1, MCAT, HDDC3, ETHE1, GRSF1, CLU, ILF2, DPCD, PCSK1, POLR1C, SNTB2, PSMD7, NUDT4, QSOX1, BCAS2, PCBP1, PHAX, PPME1, GCC2, DCTN5, FAF2, APOH, DHX9, XAB2, RDH14, GRB2, GAMT, NAT10, COPG2, LMNA, F11R, SFRP1, EPN1, ARSA, ABCC4, VAPB, HIBCH, APOE, SNRPD3, ADNP, AIMP2, SLTM, APOA2, NUDT5, FKBP3, ISG15, CUL5, SCLY, RPRD2, AP2A1, TBCD, SERPINF1, EHD2, AP3B1, TPD52L2, LYRM7, COPG1, SRSF3, PURB, ATP5PF, PLIN3, GNMT, UQCR11, CD38, NT5C, SUGP2, SEC13, DIP2B, TIMM8B, EIF3K, DCPS, AP3D1, ACAT1, ABCB7, NSF, PRDX6, TTC1, CISD1, RAB8A, SEPTIN3, TJP2, CAP1, GSTM1, UBL4A, ZMPSTE24, MBOAT7, SHC1, DHRS4, HRG, DCD, RAB23, STAG2, PUDP, PEA15, UBA6, GPX3, HEXB, ELOC, LSM4, MOB1A, PTGR2, TAF9, NME1, PBLD, VAMP5, BIRC6, CSE1L, PPP5C, FSCN1, IDH3B, IPO7, ERP29, TIMM9, COG1, NTMT1, UBE2Z, EMC2, TBL2, CALU, SPAG1, KCNN4, PALM, HNRNPU, COASY, RPP30, ATP6V1F, PPP1R12A, APOO, NUP50, BLVRB, WDR37, NID1, CNPY2, NCAM2, NFIC, AIP, POMC, AZGP1, EIF3H, PTGFRN, USP9X, ACADL, GCDH, RPA1, PPM1F, LEMD2, LSP1, SELENOM, ALYREF, WBP11, CSRP2, AP3M1, AMACR, HSPA5, SMAD3, PDIA5, AGRN, DRG2, SF3B2, VAMP2, SLIRP, PEPD, PABPC4, U2AF1, PRPF31, PTMS, GANAB, BTF3, ETFB, AGR2, MRE11, STX12, CDC42EP4, CYCS, AHSA1, FKBP4, PRKDC, IGSF8, SLC25A6, DSG2, FLNC, RCN3, DIDO1, PGM1, NPY, STK39, GLIPR2, HMGN4, H1-10, PLPBP, DERA, WDR12, RBM4, SCGN, DPP4, KNG1, TIMP1, ARL8A, ATP5MK, TPP1, NACA, TCEA1, TPM2, PDE12, DCK, KLK2, PMPCB, TRAPPC14, VPS4B, NAA15, PAIP1, TIMM50, RAD50, POTEI, NME2, RRAS, ARCN1, HYI, SLC25A10, LBR, GAR1, PFDN2, AP2B1, ISCA2, GMPPB, MOGS, HNRNPK, BAG5, ELP3, SCFD1, AGTRAP, PRSS8, DCAKD, HMGN5, EXD2, ATOX1, AKAP8, PRDX4, FDPS, GOLM2, SENP3, AATF, TXNRD2, CLINT1, SARNP, TMX1, ZW10, XRCC5, MEN1, EIF1, EEF1G, FSTL1, NDRG3, XPNPEP1, CD2AP, UQCRC1, PIP, OSBP, XRCC6, TAF10, AIFM1, NUCB2, NOP9, ELOB, GSTA2, TIPRL, NNMT, TFRC, DDX42, MOXD1, ASAH1, VDAC2, FN1, CCDC6, UTP15, MSH2, LMNB2, CLPB, RHOT2, OTUB1, EIF3E, TPPP3, CIRBP, TRNT1, SON, CRK, CHDH, ATP5PD, PDCD4, FBXO2, NRDC, TBCB, APEH, BAX, HYOU1, RAB7A, CFHR1, APMAP, WFS1, BLOC1S1, KRT7, LSM8, TACO1, RAB1A, FKBP8, DUS3L, LUM, XPO5, PTER, MT-CO2, DCTN2, CERS2, RAB3D, NIBAN1, IMPA1, MRI1, ANXA5, AAAS, TGM2, LSM3, NDRG2, C2, TSFM, MAP4, NPC2, CSNK2B, HACL2, SPCS2, AQP1, EHD1, KLKB1, AIMP1, SEPTIN7, MCAM, TIAL1, TMED7, TSNAX, TOMM34, RAP1A, DPM3, VWA1, IDI1, CHD4, ENPP6, EXOC2, ADK, TMED1, EFHD2, HEBP1, RAB6C, FAAH, RTF1, SULT2B1, DDX46, NACC1, AGL, COX20, RER1, GGT5, PTGR1, COA4, SPON1, TLN2, MYH14, UACA, CAPS2, RPN2, SMC1A, PGP, TPD52L1, PKP1, TAF15, DECR2, GPD2, VTA1, PEBP1, STIM1, ACADM, NFKB1, LONP2, ARPC4, MSRB3, MLEC, PIGR, AP2M1, ADIRF, MCU, TLE3, LPP, ATG3, SET, PTH2, GSTT1, BPNT2, PKN2, LARP4, DENR, PIR, DAG1, GLRX3, SRP19, MFAP4, BAD, HMGB1, PGM5, DDX47, ELN, RCC1, VDAC1, HAGH, MCTS1, CUL2, NMT1, SRSF7, CUL3, MYO1C, SNX2, KAT7, PFDN5, SUPT6H, CSTF2, NAAA, FHIT, CCT6A, KDM1A, MAX, VSX2, GALM, ABCD2, S100A6, COPB1, HMGA1, PDS5B, PURA, EDF1, DCXR, FAS, PSPC1, SNX3, SNX1, DUS1L, JPT1, SMU1, EIF2A, UQCC3, SCOC, KYAT3, RTN4, SEPTIN8, CAVIN1, TES, OAT, VAT1, BUB3, LEMD3, MCM2, CHMP5, SOAT1, AOC3, EVA1B, EHMT1, SYTL4, EDC4, SELENOF, ERH, ACLY, PAK4, COX6C, SF3A1, CBR1, COXFA4L3, ITIH4, UBE2M, NEK9, RFC4, CLN5, DNM2, MTDH, GATD3, CNBP, HBD, RRS1, U2SURP, NOC2L, ANXA2, HINT3
